Paper: PMC5898240
Source: Rummagene, which extracts columns of genes from supplementary tables. Genes are given as human symbols even where the study used another organism, and not in the table's order.

Column: v1.xml-Table_1-Unnamed_0
Genes (8): CD63, PDCD1LG2, EGFR, CD274, CD9, IDH1, PDPN, CD81
